Paper: PMC11197706
Source: Rummagene, which extracts columns of genes from supplementary tables. Genes are given as human symbols even where the study used another organism, and not in the table's order.

Column: mmc2.xls-Warmed-up_signature_genes-Warmed-up_signature_genes
Genes (9): SORCS2, MUC1, DMBT1, CD74, CXCL8, APCDD1, DACH1, REG1A, OLFM4

Column: mmc2.xls-Warmed-up_immune-related_gene-Warmed-up_immune_related_genes
Genes (16): CD74, JCHAIN, HLA-B, CCL2, HLA-DRA, HLA-DQB1, HLA-C, HLA-A, CXCL6, CXCL1, LYZ, CXCL8, HLA-DRB1, HLA-DRB5, CXCL14, HLA-DMA

Column: mmc2.xls-Cancer-upregulated_genes-symbol; mmc2.xls-Cancer-upregulated_genes-symbol_1
Genes (528): RPL5, HNRNPF, ATP5F1B, DCTPP1, ELOB, NDUFB11, ANXA2, RPL41, MCTS1, HSPA5, ETV4, NDUFA1, RPS3, COX5B, HSPA9, EIF5A, HLA-B, MYL6, PTMA, TRAPPC2L, CEACAM6, CIAO2B, IL6ST, GUK1, KRT8, SEM1, PHB2, RAC1, RPS8, NDUFB10, HES6, BTF3, RPL19, SLC35F1, TPI1, S100A4, TMEM258, RPS28, NUCLEOLIN, CASP1, SOD1, PGK1, METTL26, PFKL, SKP1, COX6C, HSPB1, FTL, TMEM208, ERGIC3, RPS21, PSMA4, NDUFA11, SAP18, SLC12A2, CYBA, HSD17B10, EIF4A2, RPLP0, TMSB4X, MACROH2A1, RPL26, RPL36A, OAZ1, CTSD, NDUFB2, SLC26A3, NDUFS5, RPN2, SET, H3-3B, PRELID3B, APRT, IFITM1, RPL15, PFDN5, EGR1, GPX2, GPX1, TMEM160, GSTP1, CDH17, OOEP, YBX1, CFL1, COX4I1, TST, TUBA1C, RPL12, PFN1, NTHL1, CDCA7, DZIP1L, JUNB, TTC7B, TFF3, SEPHS2, SOX9, TMA7, FAU, MAPRE1, SMARCD2, FKBP4, COX7A2, UBL5, RPL17-C18orf32, SERPINH1, HNRNPAB, PPA1, COMMD6, MDH2, FOS, CD24, RPL4, RAN, RPL23A, ATP5MK, ENO1, MRPL51, SNX6, RPS15A, TAF10, SNU13, GDF15, EEF2, H2AZ1, RPS2, RHOC, HSP90AB1, NDUFAF8, POLR2I, PCNP, CST3, UXT, LSM7, GDI2, PRDX5, TUFM, GABARAP, ARL6IP1, MRPL57, LDHA, PGRMC1, HSP90B1, HSPD1, LAMP1, TMEM219, ST14, RPL3, ARPC1B, IFITM3, CCL20, EIF2S2, ZNHIT1, RPS10, RPS12, UBB, CBX3, MRPL41, LDHB, SERPINB6, TUBA1B, S100P, GPS1, ZNF141, SSR4, NONO, RPL14, SF3B5, STRAP, ATP5MF, DYNLL1, HSP90AA1, IMPDH2, CKS2, LCN2, RNASEK, PPDPF, RPL21, EEF1A1, CEBPB, TBL3, SRSF3, PRSS8, SSBP1, RPL36, CEACAM5, RPL10, GTF3A, AKR1C3, UBC, HSPA8, ATP5F1E, COX8A, CCND1, RPL31, NDUFS6, RPS14, CCT5, COL1A1, TMSB10, TAGLN2, RPL30, GSTO1, SPARC, MMACHC, CD81, LGALS1, TIMP1, COX7B, ID1, LAMTOR4, RPL38, H2AJ, RAB5IF, TPT1, EIF4G2, ASIP, RPS15, TFRC, RPL23, MRPL28, RPL18A, YWHAB, PPP2R1A, CCT6A, TOMM7, CAPNS1, EIF3B, SELENOW, JTB, BUD31, LSM4, ZFP36, CHCHD3, EDF1, B2M, RPS16, PSMB1, LMAN2, RACK1, MZT2B, RPS10-NUDT3, RPL39, CD9, MYC, PERP, IDH2, RPL24, SEC61G, NDUFB7, SH3BGRL3, MXD3, SFN, MLF2, BBLN, RPS20, CD151, TXNDC17, RPS19, MRPL12, CD74, GHITM, RPL11, NICOL1, CPNE1, RPL37A, TOMM22, ATP5ME, RPS27, ELF3, P4HB, KDELR2, COL1A2, PSMA2, PPIA, COX6B1, HMGA1, TOMM34, ANO9, GADD45GIP1, AGPAT2, BCAP31, SCAND1, STEAP1B, SERF2, VCP, REPIN1, LSM5, COXFA4, RPS5, MZT2A, SLC25A5, BCAS4, DSP, RPS3A, CYCS, ARL14EPL, RPSA, DBI, RPS13, MARCKSL1, HNRNPU, DMBT1, IER2, SNRPD2, HSBP1, PSMD2, RSL1D1, NME1-NME2, TMEM141, NPM1, EIF4A1, COL3A1, CHCHD2, GPAA1, YWHAZ, NDUFA13, POLD2, NDUFC2, EMG1, RRBP1, RPS24, COMTD1, HM13, APEH, JUP, MCM7, RPL29, CCT4, COPS9, EZR, JUND, SMIM22, AP2S1, BUD23, CD44, NOP53, HLA-C, PRDX2, MISP, STOML2, GAPDH, BOP1, POLR2L, CALM2, CLDN4, RPL27A, UQCRH, RPS11, MYL12B, SDC4, NDUFV1, RPL13A, CALR, VDAC1, ATP6AP1, CYC1, CLDN3, ATP5MC3, NQO1, PHB1, ATP5MC1, ECHS1, EIF3H, EPCAM, ALKBH7, APOO, GPX4, SLC35F2, MRPS34, GSS, TGIF2-RAB5IF, RUBCNL, RPLP2, CIB1, RPS6, RPS7, RPS4X, P2RY11, EIF3M, TKT, FKBP1A, HNRNPK, EIF5AL1, RPL28, RPS26, IFITM2, PKP3, SCD, DDX5, DYNLRB1, RPL8, CXCL1, RPL13, TALDO1, STUB1, S100A6, BAIAP3, TUBB4B, ATG10, DTL, MORF4L2, RPS27A, RPLP1, ARL2, TMEM176A, TXN, RPS29, UQCRQ, YWHAG, MRPL37, TMEM123, SAT1, RPS23, EIF6, KRT18, ATOX1, C19orf53, HNRNPA3, GPI, RCN1, OLFM4, AHCY, UBA52, NDUFA10, RPL35, MTCH1, DPEP1, UBE2C, FIS1, CTNNB1, TSPO, RPL18, HSPE1, COLEC11, PSMD13, PLEKHA7, RPL27, RPL9, DBNL, ATP6V0B, NACA, RALY, IL32, SYNGR2, ACTB, AP2M1, RPL34, POMP, YBX3, HNRNPA1, RPL7, AURKAIP1, GGCT, S100A11, POLR2J, ODC1, BEST1, CDC25B, SRI, EIF2S3, PTPRO, RBCK1, ETS2, SLC1A5, EEF1G, SETD6, RPL37, ATP5MG, CCT7, RPL10A, GNB2, PSMA7, TIMM13, NR4A1, SNRPB, GRINA, TGFBI, NDUFA9, PHPT1, COMMD7, SLC25A3, MRPL23, CD46, UQCR11, HSPH1, PCNA, GCHFR, ACTG1, SPINK1, SMOC1, MICOS13, RPL35A, PDIA4, COA3, STMN1, PABPC1, PLEKHJ1, MPST, COX7C, PSAP, KDELR1, NDUFAB1, ASCL2, RNPS1, EIF1, NUDCD3, LUM, CCND2, NME1, RPL32, ZYG11B, CYB5B, PTBP1, DDIT4, UQCRB, PSMB4, ROMO1, RABL6, HINT1, UBE2I, ATP5F1D, HNRNPA2B1, UQCR10, TGM2, PYCARD, IGF2R

Column: mmc2.xls-Warmed-up_-specific_CNV_gain-symbol
Genes (28): ITM2B, KPNA3, KLHL1, PIBF1, COG3, VPS36, RUBCNL, SUGT1, FNDC3A, DIAPH3, CAB39L, ESD, SUCLA2, ZC3H13, TPT1, EBPL, LRCH1, WDFY2, KLF5, RNASEH2B, RB1, TDRD3, PCDH9, NEK5, OLFM4, DACH1, INTS6, MED4
